Paper: PMC11930469
Source: Rummagene, which extracts columns of genes from supplementary tables. Genes are given as human symbols even where the study used another organism, and not in the table's order.

Column: sj-docx-1-alr-10.1177_25424823251325537.docx-0-Unnamed_0
Genes (6): CALR LTA MSLN OCA2 POMT1 SMG1
